Paper: PMC6560067
Source: Rummagene, which extracts columns of genes from supplementary tables. Genes are given as human symbols even where the study used another organism, and not in the table's order.

Column: 41467_2019_10020_MOESM5_ESM.xlsx-proteinGroups-Unnamed_6
Caption: with amino acids in cell culture mass spectrometry) in two independent experiments (Supplementary Fig. **2**)  Supplementary Data 2
Genes (321): ABCF1, ACLY, ACTBL2, ACTG1, AGO2, AHNAK, AIMP1, AIMP2, ALB, ALDOA, ALYREF, APEX1, ARG1, ATIC, ATP5F1B, ATXN2L, AXIN2, B4GALNT3, BASP1, BUB3, CALML5, CAPRIN1, CBR1, CCT2, CCT3, CCT4, CCT5, CCT6A, CCT7, CCT8, CDK1, CDKN2AIP, CELF1, CENPU, CIRBP, CMBL, CNBP, COL1A1, COL1A2, CRYAB, CSDE1, DARS1, DARS2, DAZAP1, DCD, DDX1, DDX17, DDX5, DDX6, DHX15, DHX36, DHX9, DIS3L2, DNAJB4, DOCK2, DSG1, DSP, DYNC1I2, EEF1D, EEF1E1, EEF1G, EIF2A, EIF2S1, EIF4H, EIF5B, ELAVL1, EMG1, EPRS1, ERH, EWSR1, FABP5, FBXO16, FEN1, FRMD4A, FUBP1, FUBP3, FUS, FXR1, G3BP1, G3BP2, GAPDH, GRSF1, H4C1, HDLBP, HNRNPA0, HNRNPA2B1, HNRNPA3, HNRNPAB, HNRNPC, HNRNPD, HNRNPDL, HNRNPF, HNRNPH1, HNRNPH2, HNRNPH3, HNRNPK, HNRNPL, HNRNPLL, HNRNPM, HNRNPR, HNRNPU, HNRNPUL1, HNRNPUL2, HRNR, HSPA1A, HSPA5, HSPA8, HSPA9, HSPB1, HSPD1, IARS1, IGF2BP1, IGF2BP3, ILF2, ILF3, JUP, KARS1, KDM5B, KHSRP, KIF21A, KLHL2, KLHL42, KPNB1, KPRP, KRT1, KRT10, KRT14, KRT16, KRT17, KRT18, KRT2, KRT5, KRT6A, KRT6B, KRT8, KRT9, LARS1, LGALS7, LMNA, LMO2, LRPPRC, LRRD1, LRRFIP2, LSM14A, MAP3K3, MAP4, MATR3, MBNL1, METTL16, MSI2, MTHFSD, NACA, NARS1, NKX6-1, NONO, NPM1, NSUN2, NUCLEOLIN, NUDT21, NUFIP2, NXF1, PABPC1, PABPC4, PABPN1, PCBP1, PCBP2, PCDHA10, PDCD6, PHF5A, PHIP, PIP, PKM, PKP1, PLA2G1B, PLCL2, PLIN3, POLQ, POLR1B, PPIB, PRDX6, PRPF4, PSPC1, PTBP1, PTBP2, PTBP3, PTPRQ, PUF60, PURA, PUS1, PUS7, PUS7L, RAB7A, RACK1, RAPGEFL1, RARS1, RBM14, RBM3, RBM4, RBM42, RBM45, RBM47, RBM4B, RBMS2, RBMX, RBMXL1, RNMT, RPL10A, RPL11, RPL12, RPL22, RPL23, RPL23A, RPL27A, RPL29, RPL3, RPL31, RPL35, RPL38, RPP30, RPS10, RPS12, RPS13, RPS16, RPS19, RPS2, RPS20, RPS23, RPS28, RPS29, RPS3, RPS4X, RPS5, RPS6, RPS7, RPS9, RPSA, RPUSD2, RTCA, RTCB, RTL5, RTRAF, S100A8, S100A9, SACM1L, SARNP, SERBP1, SF1, SF3A1, SF3A2, SF3A3, SF3B4, SFPQ, SLC3A2, SLFN12, SLIRP, SMARCA1, SMNDC1, SND1, SNRPA, SNRPA1, SNRPB2, SNRPD3, SNRPE, SPTBN5, SRP14, SRP9, SRSF1, SRSF10, SRSF2, SRSF3, SRSF6, SRSF7, SSB, STRAP, STRBP, SYNCRIP, SYNE1, TAF15, TAGLN2, TARDBP, TCERG1, TCP1, TEP1, TIA1, TIAL1, TMEM263, TOE1, TRA2B, TRIM25, TRMT6, TRMT61A, TRPT1, TSLIG3A, TSLIG3B, TSN, TSNAX, TUBB4B, U2AF1, U2AF2, UBAP2L, USP10, USP39, VAT1, VIM, XRN1, XRN2, YBX1, YBX3, YTHDC2, YTHDF1, YTHDF2, YTHDF3, YWHAE, YWHAQ, YWHAZ, ZC3H8, ZC3HAV1, ZCRB1, ZFR, ZNF432, ZNF787

Column: 41467_2019_10020_MOESM4_ESM.xlsx-Sheet1-Unnamed_8
Caption: methylates the vast majority of tRNAs and a small number of coding and non-coding RNAs**1**  Supplementary Data 1
Genes (37): ACTN4, CCNP, CD248, CD99, COL1A1, COL6A2, COLGALT1, DIP2C, DPP9, DVL1, EIF2A, FBXL18, FKBP9, FSCN1, GAS6, GRAMD2A, HECTD1, HSPA6, IGFBP3, KHK, LDLRAD2, LRRTM2, LTBP3, MAP1LC3B, MDP1, MTHFD1L, QSOX1, RAB34, RPS21, RRAS2, SEMA4A, SERINC2, SERPINE1, SHF, SLC27A6, TGFBI, XBP1

Column: 41467_2019_10020_MOESM6_ESM.xlsx-proteinGroups-Unnamed_6
Caption: culture mass spectrometry) in two independent experiments (Supplementary Fig. 2a; Supplementary Data 2 and **3**)  Supplementary Data 3
Genes (984): ABCD1, ABCD3, ABCF1, ABCF2, ACACA, ACLY, ACOT7, ACOT9, ACTB, ACTG1, ACTN4, ACTR2, ADAR, ADNP, AFAP1, AFG3L2, AGPAT5, AGPS, AHCY, AHSA1, AIFM1, AIMP1, AIMP2, AKAP8, ALDH18A1, ALDOA, ALG3, ALYREF, AP1G1, AP1M1, AP1S1, AP2B1, AP3B1, AP3D1, APEX1, APOBEC3C, APPL1, APRT, AQR, ARAP1, ARCN1, ARF4, ARF5, ARHGEF16, ARHGEF2, ARL1, ARPC1B, ARPC4, ASCC3, ASNS, ASPH, ASS1, ATAD3A, ATAD3B, ATP13A1, ATP1A1, ATP2A2, ATP5F1A, ATP5F1B, ATP5F1C, ATP5MF, ATP5PB, ATP5PO, AUP1, B3GALT6, BAZ1A, BCLAF1, BRAT1, BRIX1, BTF3, BUB3, BUD23, BYSL, BZW1, BZW2, C10orf67, C19orf53, C1orf35, CACYBP, CAD, CALR, CAND1, CANX, CAPRIN1, CCAR1, CCAR2, CCDC86, CCT2, CCT3, CCT4, CCT5, CCT6A, CCT7, CCT8, CDC123, CDC27, CDC42, CDC5L, CDC73, CDIPT, CDK1, CELF1, CERS2, CFAP20, CFL1, CHD4, CHTOP, CIRBP, CKAP5, CLINT1, CLPTM1L, CLTC, CMBL, CMSS1, CNBP, CNDP2, CNOT1, CNOT7, COIL, COLGALT1, COPA, COPB1, COPB2, COPG1, COPS3, COPZ1, CORO1C, CPS1, CPSF7, CPT1A, CRTAP, CS, CSDE1, CSE1L, CSNK2A1, CSTF3, CTNNBL1, CTNND1, CTPS1, CTR9, CYB5R3, CYC1, CYP51A1, DARS1, DARS2, DAZAP1, DCAF13, DDB1, DDOST, DDX1, DDX17, DDX18, DDX20, DDX21, DDX23, DDX27, DDX28, DDX31, DDX39A, DDX39B, DDX42, DDX46, DDX47, DDX49, DDX5, DDX50, DDX54, DDX56, DDX6, DEK, DERL1, DHCR24, DHCR7, DHX15, DHX16, DHX30, DHX36, DHX37, DHX38, DHX57, DHX8, DHX9, DIAPH1, DIAPH3, DIMT1, DKC1, DLAT, DNAJA1, DNAJA2, DNAJA3, DNAJA4, DNAJC10, DNAJC2, DNM1L, DNM2, DNMT1, DPF2, DPM1, DRG1, DUS3L, DUSP11, DYNC1H1, EBP, ECPAS, EEF1A2, EEF1D, EEF1E1, EEF1G, EEF2, EFTUD2, EIF2A, EIF2AK2, EIF2B4, EIF2B5, EIF2S1, EIF2S2, EIF3A, EIF3B, EIF3C, EIF3D, EIF3E, EIF3F, EIF3G, EIF3I, EIF3L, EIF4A1, EIF4G1, EIF4G2, EIF5, EIF5B, EIF6, ELAVL1, ELP1, ELP3, EMD, EMG1, ENO1, EPPK1, EPRS1, ERH, ERI1, ESYT1, ETFA, EWSR1, EXOSC10, EXOSC3, EXOSC9, FAF1, FAM120A, FARP1, FARSA, FARSB, FASN, FAU, FBL, FBLL1, FDPS, FEN1, FERMT2, FGF2, FHOD1, FLII, FLNA, FLNB, FMNL1, FMR1, FNDC3A, FOXRED1, FTSJ3, FUBP1, FUBP3, FUS, FXR1, FXR2, G3BP1, G3BP2, G6PD, GANAB, GAPDH, GAR1, GART, GAS6, GATAD2A, GCN1, GEMIN4, GEMIN5, GMPPA, GNAQ, GNL3, GOLT1B, GPI, GRSF1, GRWD1, GTF2I, GTF3C1, GTF3C3, GTF3C5, GTPBP4, GYS1, H1-5, H4C1, HACD2, HACD3, HADHA, HCFC1, HDLBP, HEATR1, HELLS, HNRNPA0, HNRNPA2B1, HNRNPA3, HNRNPAB, HNRNPD, HNRNPDL, HNRNPF, HNRNPH1, HNRNPH2, HNRNPH3, HNRNPK, HNRNPL, HNRNPLL, HNRNPM, HNRNPR, HNRNPU, HNRNPUL1, HNRNPUL2, HPF1, HPRT1, HRNR, HS2ST1, HSD17B12, HSDL1, HSP90AA1, HSP90AB1, HSP90B1, HSPA1A, HSPA5, HSPA8, HSPB1, HSPD1, HSPH1, HYOU1, IARS1, IDH3G, IDI1, IFIT5, IGF2BP1, IGF2BP2, IGF2BP3, IGHMBP2, IK, ILF2, ILF3, IMMT, IMP3, INF2, INTS11, IPO4, IPO5, IPO7, IQGAP1, IQGAP2, KARS1, KDM3B, KHDRBS1, KHSRP, KIF14, KIF21A, KIF23, KIF2A, KPNA2, KPNA3, KPNB1, KRT1, KRT10, KRT14, KRT16, KRT17, KRT18, KRT2, KRT5, KRT6B, KRT7, KRT8, KRT9, KTN1, LARP1, LARP4, LARP4B, LARS1, LAS1L, LBR, LDHA, LDHB, LIN28A, LIN28B, LMNB1, LPCAT1, LRPPRC, LRRC47, LRRC59, LSG1, LSM14B, MACROH2A1, MAGED2, MAGT1, MAP4, MAP7, MAPKAP1, MARK2, MATR3, MAU2, MAZ, MBNL1, MCM3, MCM4, MCM5, MCM7, MDN1, MED1, MEPCE, METAP2, MISP, MMS19, MOCOS, MOGS, MPDU1, MRE11, MRM1, MRPL19, MRPL22, MRPL3, MRPL38, MRPL9, MRPS2, MRPS22, MRPS25, MRPS27, MRPS30, MRPS34, MRPS5, MRPS7, MRPS9, MSH2, MSH6, MSI2, MT-CO2, MTA1, MTCH1, MTDH, MTHFD1, MTHFD1L, MTREX, MYBBP1A, MYH14, MYH9, MYO1B, MYO1C, NAA35, NACA, NAP1L1, NAT10, NCAPD2, NCAPD3, NCAPG, NCAPH, NCBP1, NCLN, NDUFA6, NDUFA9, NDUFS8, NELFA, NELFB, NELFCD, NIFK, NKRF, NOC2L, NOC4L, NOL11, NOL9, NONO, NOP10, NOP2, NOP53, NOP56, NOP58, NOP9, NPEPPS, NPM1, NPM3, NQO1, NRDE2, NSDHL, NSUN2, NSUN5, NT5DC2, NTMT1, NUCLEOLIN, NUDC, NUDT21, NUFIP2, NUMA1, NUP107, NUP133, NUP153, NUP155, NUP160, NUP188, NUP205, NUP93, NUP98, NUSAP1, NXF1, ORC5, OSBPL8, OSTC, OXA1L, P3H1, P4HA1, P4HA2, P4HB, PABPC1, PABPC4, PABPN1, PAICS, PAPSS2, PARP1, PATL1, PCBP1, PCBP2, PCID2, PDCD11, PDCD6, PDE3A, PDHA1, PDHB, PDIA3, PDIA6, PDS5A, PDS5B, PDXDC1, PEG10, PELP1, PES1, PFKL, PFKM, PFKP, PFN1, PGAM5, PHB1, PHB2, PHGDH, PIK3C2A, PIK3R4, PKM, PKP3, PLEC, PLEKHA2, PLOD1, PLRG1, PLS3, PNN, PNO1, POLD1, POLDIP3, POLI, POLR1C, POLR2A, POLR2B, POLR3A, POLRMT, POP1, POR, PPHLN1, PPIA, PPIB, PPP1CA, PPP2R5D, PPP4R3A, PRC1, PRDX1, PRDX2, PRDX3, PRDX4, PRDX6, PRIM2, PRKDC, PRMT5, PRORP, PRPF19, PRPF4, PRPF6, PRPF8, PRPSAP1, PRRC2A, PRRC2C, PRSS56, PSMC1, PSMC2, PSMC3, PSMC4, PSMC5, PSMC6, PSMD1, PSMD11, PSMD13, PSMD2, PSMD3, PSMD5, PSME4, PSPC1, PTBP1, PTBP2, PTBP3, PTCD1, PTDSS1, PTPMT1, PUF60, PUM1, PUM3, PURA, PUS1, PUS7, PUSL1, PWP2, PXDN, PXMP2, R3HCC1, RAB9A, RACGAP1, RACK1, RALY, RAN, RARS1, RARS2, RBM10, RBM14, RBM15, RBM19, RBM28, RBM3, RBM39, RBM42, RBM45, RCC2, RCL1, RDH11, RER1, RFC1, RFC3, RFC4, RHEB, RNMT, RPA1, RPF2, RPL10A, RPL11, RPL12, RPL13, RPL13A, RPL14, RPL15, RPL17, RPL18, RPL18A, RPL19, RPL21, RPL22, RPL23, RPL23A, RPL24, RPL26, RPL26L1, RPL27, RPL27A, RPL28, RPL29, RPL3, RPL30, RPL31, RPL32, RPL34, RPL35, RPL35A, RPL36, RPL36A, RPL36AL, RPL37A, RPL38, RPL4, RPL5, RPL6, RPL7, RPL7A, RPL8, RPL9, RPLP1, RPN1, RPN2, RPP14, RPP25L, RPP30, RPS11, RPS12, RPS13, RPS14, RPS15, RPS15A, RPS16, RPS18, RPS19, RPS2, RPS20, RPS23, RPS24, RPS25, RPS27, RPS27A, RPS27L, RPS28, RPS29, RPS3, RPS3A, RPS5, RPS6, RPS7, RPS8, RPS9, RPSA, RRM1, RRP12, RRP1B, RRP8, RSL1D1, RTCA, RTCB, RTL8C, RTN4, RTRAF, RUVBL1, RUVBL2, SART1, SART3, SCAF11, SCCPDH, SCD, SCYL2, SDHA, SEC11A, SEC16A, SEC23A, SEC24A, SEC24C, SEC31A, SEC61A1, SERBP1, SF1, SF3A1, SF3A3, SF3B1, SF3B2, SF3B3, SF3B4, SF3B6, SFPQ, SFXN1, SHMT2, SHPRH, SLC16A1, SLC16A3, SLC1A3, SLC1A5, SLC25A1, SLC25A11, SLC25A13, SLC25A17, SLC25A24, SLC25A3, SLC25A4, SLC25A5, SLC25A6, SLC29A1, SLC2A1, SLC38A1, SLC3A2, SLC7A5, SLC8A1, SLIRP, SLTM, SMARCA1, SMARCA5, SMARCAD1, SMARCB1, SMC1A, SMC2, SMC3, SMC4, SMCHD1, SND1, SNRNP200, SNRNP35, SNRNP40, SNRNP70, SNRPA, SNRPA1, SNRPB2, SNRPD1, SNRPD2, SNRPD3, SNRPE, SNTB2, SNW1, SNX4, SNX6, SON, SPATS2, SPOUT1, SPTAN1, SPTBN1, SPTBN5, SRP14, SRP68, SRP72, SRP9, SRPK1, SRPRA, SRPRB, SRRT, SRSF1, SRSF10, SRSF2, SRSF3, SRSF4, SRSF5, SRSF6, SRSF7, SRSF9, SSB, SSR1, SSR3, SSR4, SSRP1, STAG2, STRAP, STRBP, STT3A, STT3B, SUGP2, SUMO1, SUPT16H, SUPT5H, SURF4, SYMPK, SYNCRIP, SYNE1, SYT4, TAF15, TAMM41, TARDBP, TARS1, TBL2, TBL3, TCOF1, TCP1, TECR, TEX10, TFB1M, TFRC, THEM6, THOC2, THRAP3, TIA1, TIAL1, TIMM50, TKT, TLCD1, TLN1, TLN2, TM9SF2, TM9SF3, TMCO1, TMED10, TMEM126A, TMEM214, TMEM33, TMEM41B, TMPO, TNPO3, TPR, TRA2A, TRA2B, TRAM1, TRAP1, TRIM26, TRIM28, TRIM4, TRIO, TRIP12, TRIP13, TRMT10C, TRMT2A, TRMT6, TRMT61A, TRPT1, TSLIG3A, TSLIG3B, TSR1, TTN, TUBA1B, TUBA1C, TUBA4A, TUBB, TUBB3, TUBB4A, TUBB4B, TUBB6, TUBB8, TUBGCP2, TUFM, TYMS, U2AF2, U2SURP, UBA1, UBAP2L, UFL1, UGDH, UHRF1, UMPS, UNC45A, UPF1, UQCR10, UQCRC1, UQCRC2, URB1, USO1, USP10, USP11, USP39, USP7, USP9X, UTP15, UTP20, VAPA, VARS1, VCP, VDAC1, VDAC2, VDAC3, VIM, VIRMA, VKORC1, VKORC1L1, VPS35, WARS1, WDR3, WDR36, XAB2, XPO1, XPO5, XPO7, XPOT, XRCC5, XRCC6, XRN1, XRN2, YBX1, YBX3, YTHDC1, YTHDC2, YTHDF1, YTHDF2, YTHDF3, YWHAZ, ZC3H11A, ZC3H15, ZC3H8, ZC3HAV1, ZCRB1, ZFR, ZNF326, ZNF598, ZNF787, ZSCAN2, ZW10
